Paper: PMC6364449
Source: Rummagene, which extracts columns of genes from supplementary tables. Genes are given as human symbols even where the study used another organism, and not in the table's order.

Column: 12935_2019_742_MOESM7_ESM.xlsx-Sheet1-LGI2
Caption: Conforming to cut-off criteria of fold changes > 2.0 and P < 0.05, 3**6**  Additional file 7. 576 consensus genes targeted by miR-610, miR-149 and miR-204
Genes (569): ABCE1 ACER3 ACSM5 ADAM12 ADAMTS15 ADCY6 ADCYAP1R1 ADGRA2 ADGRB1 ADGRB2 ADGRG2 ADGRL1 AGAP2 AGO3 AGPAT1 AHDC1 AIF1L AKT1S1 ALPL ALX4 AMOTL2 ANGEL1 ANGPTL2 ANKFY1 ANKRD20A1 ANKRD52 AP2A2 APBA1 APLNR APPL2 AQP9 ARAP2 ARHGAP11A ARHGDIA ARHGEF33 ARID3B ARL3 ARL4C ARL8A ARL8B ARPC4 ASB4 ATF5 ATP8A2 ATXN2L BAHD1 BAIAP2 BAZ2A BCL11B BCL2L11 BCL2L2 BEAN1 BGN BNIP2 BOK BRPF3 BRWD3 BTBD3 BTRC C10orf71 C2orf72 C9orf78 CACHD1 CACNA2D2 CACNB1 CACNG4 CALN1 CAPRIN1 CAPZB CARM1 CCDC178 CCDC6 CCDC97 CCL22 CCNI CCNT1 CCT3 CDC20B CDH6 CDK17 CDR2L CELSR3 CENPA CFAP68 CHD5 CHN2 CHST3 CIC CLCF1 CLIP2 CMTM3 CNIH4 CNNM1 CNOT3 CNOT6L COL11A2 COL1A1 COL5A1 COL5A3 COL7A1 CORO1C COXFA4L2 CREBL2 CREG2 CTNNBIP1 CTXN1 CYB5B CYBRD1 DAB2IP DAGLA DBN1 DCAF16 DCLRE1B DDAH1 DEDD DESI1 DET1 DLG5 DLX3 DMRTA2 DNAJB14 DNAJB2 DNAJC10 DNMT3B DOK4 DPH3 DPYSL5 DSP DTX4 DUSP4 DVL3 E2F7 EDAR EDNRA EFHC1 EFHD1 EFNA4 EFNB1 EFNB3 EGR2 EIF4EBP2 ELAVL3 ELK1 ELK3 ELOVL1 EPB41 EPHA7 EPHB3 EPS15L1 ERF ERI3 EXT1 FADS2 FAM117B FAM167A FAM222B FAM234B FAM43B FASLG FBRS FBXL16 FBXO10 FBXO22 FBXO41 FBXO9 FEM1A FEN1 FGD1 FGF11 FGF14 FIBCD1 FKBP1B FNDC3B FOSB FOXC1 FRAS1 FZD3 FZD5 G6PC3 GAB1 GABBR2 GABPB2 GABRE GANAB GAPVD1 GDI1 GDNF GIT1 GJA3 GMEB1 GNAT1 GPD1 GPM6B GPR137 GPR173 GPRC5A GRAMD2A GTPBP1 HCAR3 HCFC1 HIC1 HMGB3 HOOK3 HOXA1 HOXA10 HOXB8 HOXB9 HOXC4 HTT IFFO2 IFNAR1 IGFBP5 IGLON5 IL15 ILDR2 INO80D IPMK IPO8 IQSEC2 IRF6 ISY1-RAB43 ITGA3 ITGA5 JAKMIP2 JCAD KAT7 KAZN KCNS1 KCTD10 KCTD13 KDM6B KHDRBS1 KHSRP KIAA1549L KIF1A KIF21B KIF2A KIF5A KLC2 KLHL21 KLHL3 KMT2D KRT80 KSR2 KXD1 KY L1CAM LCN10 LENG8 LGALSL LIMD2 LIN54 LMBR1 LMBR1L LMOD3 LNPEP LOX LPXN LRRC10B MAGI3 MALL MAML2 MANEAL MAP4 MAP6 MAP7D3 MAPRE2 MARCKSL1 MARK2 MAZ MEAK7 METAP1 MGAT3 MGAT5B MLEC MMP24 MNMIP1 MPLKIP MRPL3 MTF1 MTHFR MVB12B MYH9 MYO9B N4BP3 NALF2 NAV2 NCBP3 NCDN NCOA7 NDST1 NECAB3 NECTIN1 NEDD1 NEUROD4 NEUROG2 NFASC NFAT5 NFIC NFIX NHLH1 NIBAN2 NIPA2 NKAIN2 NOVA1 NOVA2 NPTXR NRBF2 NRIP3 NRP2 NSG1 NTSR1 NUDT16 NUTM2G NYAP2 NYNRIN OAF ODF2 OR7D2 ORAI2 OXSR1 PABPN1 PACS1 PAK3 PAN3 PARVG PBX1 PCDH19 PCGF1 PCGF3 PDE4A PDGFRA PDGFRB PDK2 PEAK1 PEX26 PGGT1B PHLDB1 PHLPP2 PHOX2B PHYHIPL PI4K2A PIANP PIGM PIK3R6 PIP5KL1 PITPNA PITPNM2 PKP1 PLEKHA6 PLEKHA8 PLEKHH2 PLEKHM1 PLPP3 PLSCR1 PMM2 PNMA2 PNPO POLDIP2 POLR1G POU2F2 POU6F1 PPARGC1A PPIA PPIL6 PPM1K PRDM6 PRF1 PRKAG3 PRKCA PRPF38B PRPS2 PRR12 PRR14L PRXL2B PTGES PTPA PTPN3 PTPRB PTPRD PTPRT PUS7 PYGB QSOX1 QTMAN RAB11FIP1 RAB37 RAB3IL1 RAB43 RAD51D RAP1A RAP1B RAP1GAP2 RASGRF1 RASSF2 RASSF5 RBL1 REEP3 RGR RHOBTB1 RHOBTB3 RIMS3 RIMS4 RING1 RNF11 RNF138 RNF19B RNF2 RNF220 RNMT ROBO2 RPH3A RPH3AL RPRD1A RPRD2 RRP15 RSBN1L RSPO4 RUSC1 SAMD10 SCN1A SDAD1 SEC22C SELENON SEMA3G SEMA4G SENP6 SETDB1 SH3GL1 SH3PXD2A SHC1 SHLD1 SHMT2 SHROOM2 SIN3A SLAIN1 SLC11A2 SLC17A7 SLC1A4 SLC26A9 SLC29A3 SLC34A2 SLC35A3 SLC38A12 SLC43A1 SLC43A2 SLC4A1 SLC7A1 SLC8A1 SLC9A1 SLCO3A1 SLITRK2 SMARCC1 SMARCC2 SMG6 SNCAIP SNCB SNTB2 SNX18 SOAT1 SORT1 SOX13 SPATA13 SPRY4 SRF SRPK1 SSPN SSR3 SSTR3 ST3GAL5 STARD3 STAT5B STRA6 STRADB STRN4 STX17 STX1A STX1B SURF4 SV2A SYK SYNJ1 SYT7 TAB1 TAFA5 TAOK1 TBC1D24 TBKBP1 TBXA2R TCEANC2 TCF12 TCF19 TGFB2 TGFBR1 THAP10 THSD4 TIMP2 TLN2 TLNRD1 TMEM101 TMEM144 TMEM164 TMEM234 TMEM245 TMEM252 TMEM255A TMEM63C TMEM98 TMOD3 TNFRSF19 TNKS TNRC6B TNS1 TNS3 TOB2 TOR4A TP53 TP63 TPCN1 TPRG1L TRABD2B TRAM2 TRIM4 TRIO TSC1 TSPAN14 TSPAN18 TSPAN31 TSPAN33 TTYH1 TWSG1 UBE2D1 UBE2V1 UBFD1 UBIAD1 UGDH UNC119 UNKL USP11 USP31 USP37 VAMP1 VASH1 VPS53 VSIG10L VSIR YARS1 YWHAZ ZBTB2 ZBTB34 ZBTB4 ZBTB46 ZBTB7C ZC3H7B ZCCHC8 ZDHHC14 ZNF23 ZNF281 ZNF282 ZNF319 ZNF335 ZNF365 ZNF385A ZNF385D ZNF423 ZNF444 ZNF572 ZNF597 ZNF710
